Source: Rummagene, which extracts columns of genes from supplementary tables. Genes are given as human symbols even where the study used another organism, and not in the table's order.

Genes (27): DDIT4L GLS CLIC3 QPCT HEATR5A KRT19 SEMA3C CXXC5 ALDH3A1 TIMP3 SPTSSA AKR1C3 SBSPON COBLL1 ADIRF RHOBTB3 TNS3 CD14 ARL6IP5 SYNC IDH1 ALPP MPZL2 CRIP2 SUMF1 C14orf132 ATOH8
Column: oncotarget-08-35792.nxml--Gene_Symbol
Caption: We used the HumanHT-1**2**  The genes down-regulated within KSHV-infected SiHa cellsAKR1C3KRT19SBSPONSEMA3CATOH8SPTSSASYNCALDH3A1COBLL1DDIT4LMPZL2ADIRFCRIP2ARL6IP5ALPPHEATR5AQPCTCLIC3GLSTNS3RHOBTB3IDH1C14orf132TIMP3CD14CXXC5SUMF1

Paper: PMC5482618
